Gene lists read by software from the paper's tables and supplementary files (Rummagene). Names were converted to human gene symbols, whatever the organism studied; row order is not kept.

Genes (2010): AADAC, AAMP, AAR2, ABAT, ABCA10, ABCA13, ABCA5, ABCA6, ABCA9, ABCB1, ABCB11, ABCC5, ABCC9, ABCG1, ABCG2, ABHD15, ABL1, ABR, ACAA1, ACAA2, ACADS, ACAT1, ACCS, ACER2, ACHE, ACKR2, ACO2, ACOT11, ACOT7, ACOT8, ACOT9, ACOX1, ACSF2, ACSF3, ACSL1, ACSL4, ACSS2, ACVR1B, ACVR1C, ACVRL1, ADAM28, ADAM9, ADAMTS6, ADAMTS9, ADAMTSL1, ADAMTSL5, ADAT3, ADCK2, ADCY4, ADCY6, ADCY9, ADGRF1, ADGRG6, ADGRL1, ADGRL3, ADH6, ADIRF, ADM, ADRA2A, ADRM1, ADTRP, AFF2, AFG3L2, AGBL4, AGFG2, AGMAT, AGO1, AGO4, AGPAT1, AGPAT2, AGR2, AGR3, AHCYL2, AHI1, AHNAK2, AHR, AIFM1, AIFM2, AIFM3, AIMP2, AKAP19, AKNA, AKR7A2, ALAD, ALAS1, ALCAM, ALDH16A1, ALDH18A1, ALDH1L1, ALDH5A1, ALDH6A1, ALDOB, ALDOC, ALKBH7, ALS2, ALS2CL, AMH, AMN, AMOTL2, AMY2B, ANGPT2, ANGPTL1, ANKAR, ANKH, ANKRD18A, ANKRD36, ANKRD36C, ANKRD50, ANKRD52, ANKRD9, ANO10, ANO6, ANPEP, ANTKMT, ANXA1, ANXA10, ANXA3, ANXA5, AOC1, AP1B1, AP2A2, AP2S1, AP3S2, APOB, APOBEC1, APOBEC3A, APOBEC3B, APOBR, APOL1, APPL2, AQP5, AQP8, ARF3, ARF6, ARFGAP3, ARG1, ARGLU1, ARHGAP10, ARHGAP17, ARHGAP28, ARHGAP29, ARHGAP39, ARHGAP44, ARHGEF10L, ARHGEF11, ARHGEF18, ARHGEF28, ARHGEF3, ARHGEF37, ARHGEF38, ARHGEF9, ARL2, ARMCX3, ARPIN-AP3S2, ARRB1, ARSJ, ARX, ASAP3, ASB13, ASB7, ASF1B, ASPG, ASPH, ASPHD2, ATF7IP2, ATG4D, ATG9A, ATM, ATN1, ATOH1, ATP13A1, ATP1A1, ATP5F1A, ATP5F1B, ATP5F1D, ATP5MC1, ATP5ME, ATP5PF, ATP6V0D1, ATPAF1, ATRN, ATXN1, AURKAIP1, AVPI1, AXIN1, AZGP1, B3GALT1, B3GALT2, B3GNT6, B3GNT7, B3GNT8, B4GALNT2, B4GALT1, B4GALT5, BACE2, BACH2, BAG6, BAHD1, BAMBI, BAZ2B, BBOX1, BCAR1, BCAS4, BCAT2, BCKDK, BCL11A, BCL2L10, BCL2L11, BCL2L15, BCL3, BCL7A, BDH1, BEST1, BEST2, BEST4, BHLHE40, BHLHE41, BICDL2, BICRA, BIRC3, BLOC1S1, BLOC1S5, BMAL2, BMF, BMP2, BMP3, BNIP2, BRAT1, BRD4, BRF1, BRMS1, BRPF3, BSG, BTAF1, BTBD2, BTBD3, BTN3A1, BTN3A3, BTNL9, C11orf91, C12orf75, C1GALT1, C1orf115, C1orf226, C22orf15, C22orf39, C2CD4A, C3orf52, C4BPB, C5, C6orf136, C6orf141, C8orf82, C9orf40, C9orf72, CA1, CA12, CA2, CA4, CA7, CABLES2, CADPS2, CALU, CAMK1D, CAMSAP3, CAPN11, CAPN12, CAPN13, CAPN14, CAPN5, CAPN6, CAPN8, CAPRIN2, CAPZB, CARD6, CASKIN1, CASP4, CAT, CATSPERB, CBFA2T2, CBFA2T3, CBLC, CBR1, CBS, CBX6, CC2D1A, CCDC124, CCDC14, CCDC152, CCDC175, CCDC198, CCDC30, CCDC85C, CCDC88A, CCDC88C, CCDC97, CCL20, CCL21, CCN6, CCND2, CCND3, CCNJL, CCNL1, CCNL2, CCNO, CCNP, CCSER1, CD109, CD177, CD19, CD22, CD55, CD58, CD68, CD79B, CD99, CDC42BPG, CDC42EP4, CDH11, CDH3, CDHR1, CDHR5, CDIP1, CDK16, CDK20, CDK2AP2, CDKN2B, CDT1, CDX1, CDX2, CEACAM1, CEACAM18, CEACAM3, CEACAM6, CEACAM7, CEBPA, CELSR3, CEMIP, CENPM, CEP85L, CERK, CES2, CES3, CFAP410, CFAP44, CFAP70, CFB, CFH, CFL1, CHAC1, CHAD, CHCHD10, CHD5, CHFR, CHGA, CHGB, CHL1, CHMP1A, CHMP2A, CHMP4B, CHP1, CHP2, CHRM3, CHRNA1, CIC, CIDEC, CIPC, CISH, CITED2, CKB, CLCA1, CLCN2, CLDN1, CLDN12, CLDN14, CLDN18, CLDN2, CLDN22, CLDN3, CLDN7, CLEC16A, CLIC5, CLIC6, CLIP2, CLK1, CLK4, CLOCK, CLPTM1, CLSTN1, CLTCL1, CLU, CLUH, CMIP, CMTM4, CNDP2, CNN3, CNNM2, CNNM4, CNPPD1, CNTFR, CNTN4, COA3, COASY, COL11A1, COL12A1, COL24A1, COL27A1, COL28A1, COL4A5, COL4A6, COL5A2, COL6A3, COPS6, COQ4, COQ9, CORO1B, CORO2B, CORO7-PAM16, COX20, COX4I1, COX5A, COX5B, COX6A1, COX6B1, COX8A, CPED1, CPM, CPNE2, CPNE5, CPPED1, CPS1, CPT1A, CPT1B, CPT2, CPTP, CR2, CRAT, CRB3, CREB3L2, CREB5, CRYL1, CRYZ, CS, CSK, CSNK1D, CTDNEP1, CTDSP2, CTSA, CTSD, CTSE, CTSZ, CUEDC2, CWH43, CXCL1, CXCL11, CXCL2, CXCL3, CXCL8, CYB561A3, CYBA, CYC1, CYCS, CYP27A1, CYP2B6, CYP2C18, CYP3A4, CYP3A5, CYP4X1, CYP51A1, CYP7B1, DAB2IP, DACT1, DACT2, DAGLA, DAO, DAPK1, DCDC2, DCTPP1, DCXR, DDAH2, DDC, DDHD1, DDIT4, DDR1, DDT, DDTL, DDX43, DDX49, DDX54, DEPP1, DGCR2, DGKD, DGKE, DGKH, DGKQ, DIO3, DISP2, DLEC1, DLEU7, DMAC2, DMKN, DMTF1, DMXL2, DNAH14, DNAH2, DNAH5, DNAH9, DNAI4, DNAJB9, DNAJC10, DNAJC11, DNHD1, DNPEP, DOLPP1, DOT1L, DPP10, DPP3, DPP4, DPY19L1, DPY19L3, DRD5, DRGX, DSG3, DTX4, DUOX1, DUOX2, DUOXA1, DUOXA2, DUSP16, DUSP23, DUSP4, DUSP8, DYNLT3, E2F2, ECE1, ECH1, ECHS1, ECI1, ECM1, ECM2, ECSIT, ECT2, EDA, EDC4, EDN2, EDNRA, EEIG1, EFHC1, EIF3K, EIF5A2, ELAVL1, ELF4, ELOB, ELOVL7, EMC10, ENDOG, ENO3, ENPP4, ENTPD1, ENTPD3, ENTPD5, ENTPD8, ENTREP2, EPAS1, EPB41L1, EPB41L3, EPB41L4B, EPHA3, EPHB1, EPHB2, EPHX1, EPHX2, EPHX4, EPN1, EPN3, ERAL1, ERBB2, ERBB4, ERF, ERFE, ERO1A, ERRFI1, ERV3-1, ESCO1, ESPN, ESRRA, ETFB, ETFDH, ETHE1, ETNK1, ETV1, ETV4, EVI2B, EXOC3, EXOSC6, EYA2, F2R, F3, FABP1, FADS1, FADS6, FAM111A, FAM151A, FAM177B, FAM217A, FAM222A, FAM234A, FAM3B, FAM3C, FAM43A, FAM53B, FASTKD4, FAT4, FAU, FBL, FBLIM1, FBN2, FBRS, FBRSL1, FBXL14, FBXL15, FBXL18, FBXL2, FBXO31, FBXO46, FBXW10B, FBXW5, FCGRT, FDCSP, FEM1A, FER, FEZF1, FGF2, FGFR2, FGFR3, FHAD1, FHIP1A, FIBCD1, FIBIN, FIZ1, FKBP10, FKBP14, FKBP1A, FKBP4, FLOT2, FLT1, FLVCR2, FMO3, FN3K, FN3KRP, FNBP4, FOSB, FOSL2, FOXD2, FOXK2, FOXN3, FOXQ1, FRA10AC1, FRAS1, FREM1, FRMD6, FRY, FTH1, FTL, FUS, FUT5, FUT8, FZD5, G6PC1, GAA, GAB2, GABRE, GABRP, GAD1, GADD45B, GAK, GALNT5, GALNT6, GAREM2, GARIN5A, GAS6, GATA4, GATA5, GATAD2A, GATD3, GBP2, GCNA, GCNT2, GFOD1, GFOD2, GGA2, GGT1, GGT6, GGT7, GIPC1, GIPC2, GIPR, GIT1, GJB1, GJB3, GJB4, GJB5, GJB7, GJC2, GJD3, GLB1L2, GLCCI1, GLIPR2, GLTP, GMPR, GNA11, GNA15, GNB2, GNG4, GOLGA8A, GOLGA8B, GOT1, GOT2, GPA33, GPAA1, GPCPD1, GPD1, GPD1L, GPI, GPR135, GPR137, GPR15LG, GPR22, GPR37L1, GPR82, GPRC5C, GPRIN2, GPS1, GPT, GPX8, GRAMD1B, GRAMD2B, GRAMD4, GRHL1, GRHL3, GRIN2D, GSAP, GSE1, GSK3A, GSPT2, GSTM4, GSTZ1, GTPBP6, GUCA2A, GUCA2B, GXYLT2, GYS1, H1-0, H1-10, H1-4, H1-5, H2AC11, H2AC13, H2AC21, H2AC7, H2AX, H2BC4, H3C12, H3C4, H4C8, H6PD, HACL2, HADH, HADHA, HAGH, HCFC1, HERC4, HES2, HES5, HEY1, HHIP, HIGD2A, HINT2, HIPK2, HIRA, HLA-A, HLA-G, HMCES, HMCN2, HMGB3, HMGCS2, HMOX1, HNF4A, HNRNPAB, HNRNPDL, HNRNPUL1, HNRNPUL2, HOMER1, HOOK3, HOXA7, HOXB13, HP, HPCA, HPCAL1, HPS1, HR, HRCT1, HS3ST1, HS3ST4, HS3ST6, HS6ST1, HS6ST2, HSD11B2, HSD17B10, HSD17B2, HSD3B2, HSPA13, HSPA1A, HSPA2, HSPA4L, HSPB1, HSPBP1, HTR1D, HTR2B, HUNK, HYAL1, HYDIN, IBA57, IBTK, ICA1, ID1, ID3, IDH3A, IDH3B, IDH3G, IFI44, IFIT3, IFT80, IFT81, IGFALS, IGFBP2, IGFBP3, IGFBP4, IGSF8, IGSF9, IHH, IKBIP, IL17D, IL1A, IL1B, IL1RN, IL32, IL33, IL6R, ILDR1, IMMT, IMP3, IMPA2, IMPG1, INPP5A, INPP5J, INSC, INSIG1, INSR, INSYN2A, INTS1, INTS5, IRAK2, IRF2BP1, IRF2BPL, IRS1, ISOC2, ISX, ITGA1, ITGA10, ITGA2, ITGA7, ITGAV, ITGB6, ITGB8, ITM2C, ITPKA, IVD, IVNS1ABP, JAK2, JMJD1C, JMJD8, JUND, JUP, KANK4, KANSL1L, KBTBD11, KCNE3, KCNG1, KCNG3, KCNH8, KCNJ13, KCNJ2, KCNJ3, KCNK5, KCNMA1, KCNQ1, KCNV1, KCTD14, KCTD17, KDELR3, KDM4A, KDM4B, KDM6B, KHDC4, KHK, KHSRP, KIAA0513, KIAA1549, KIAA1549L, KIAA2013, KIF12, KIF26A, KIFC3, KLF13, KLF9, KLHL30, KLHL33, KLHL34, KLHL41, KLK1, KLK10, KLK11, KLK15, KLK6, KLK7, KLK8, KMO, KPTN, KREMEN1, KRI1, KRT15, KRT7, KRT80, KSR2, KYNU, LACC1, LACTB2, LAMA4, LAMB2, LAMC1, LAMC2, LAMTOR4, LAPTM4B, LCA5L, LCMT1, LCN2, LDHD, LDLR, LDLRAP1, LETM1, LFNG, LGALS2, LGALS3BP, LGALS4, LGALS9, LIF, LIMCH1, LIMK2, LIN7A, LIPC, LIPG, LLGL2, LMNB2, LMO4, LMTK1, LMTK2, LONP1, LPAR6, LPCAT2, LPCAT3, LPGAT1, LPIN1, LRCH1, LRP12, LRP2BP, LRP3, LRP5, LRP8, LRRC17, LRRC26, LRRC34, LRRC47, LRRC56, LRRC8E, LRRD1, LRRIQ4, LRRK1, LRRN2, LRRTM2, LTK, LYST, LYZ, LZTFL1, MAB21L4, MACC1, MAFF, MAML1, MANBA, MANEA, MAOA, MAP2K2, MAP2K6, MAP3K11, MAP3K20, MAP3K5, MAP4K3, MAP7D2, MAPK13, MAPK15, MAPK3, MAPRE3, MARCHF8, MARK2, MARS2, MAST2, MATCAP2, MATN2, MAVS, MAZ, MB, MBD3, MBD6, MBOAT1, MCM2, MCRIP2, MCRS1, MDFI, MDH2, MDK, ME1, ME2, MED16, MED24, MED25, MEGF11, MEGF6, MEGF8, MEIS2, MEP1B, MESP2, MET, METRNL, MFAP5, MGAT4B, MGRN1, MGST1, MICOS13, MIDEAS, MIDN, MIEF1, MIEN1, MIGA2, MINAR1, MINDY2, MINK1, MISP3, MKNK2, MLH3, MLLT1, MLPH, MLXIP, MMACHC, MMP1, MMP13, MMP15, MMP7, MNMIP1, MOB3A, MOCS1, MOGAT2, MPI, MPND, MPP3, MPP7, MPST, MRPL11, MRPL23, MRPL27, MRPL34, MRPL38, MRPL4, MRPL41, MRPS24, MRPS34, MS4A10, MS4A12, MSANTD2, MSI1, MSLN, MSMO1, MSRB1, MSS51, MST1, MSX2, MT1E, MT1F, MT1G, MT1M, MT1X, MT2A, MTARC1, MTCL1, MTHFD2, MTMR2, MTTP, MUC17, MUC5AC, MUC6, MUL1, MVB12B, MVP, MXRA8, MYBL2, MYBPC1, MYBPC3, MYCN, MYD88, MYEOV, MYH14, MYO1D, MYOM3, MYRFL, MYRIP, MZT2B, N4BP2L2, NAA38, NAA60, NAAA, NAALADL1, NABP1, NACA2, NACC1, NAPA, NAPRT, NAXE, NCK2, NCKIPSD, NCOA7, NDNF, NDRG1, NDRG2, NDST1, NDUFA10, NDUFA11, NDUFA13, NDUFA2, NDUFA3, NDUFA8, NDUFAF3, NDUFB10, NDUFB11, NDUFB7, NDUFB9, NDUFS2, NDUFS3, NDUFS6, NDUFS7, NDUFS8, NDUFV1, NEBL, NECTIN1, NEDD4, NELFB, NELL1, NETO2, NEU1, NEU4, NEURL1, NEURL1B, NEUROD1, NFE2L3, NFIC, NFIX, NFKBIB, NFKBIZ, NGFR, NHERF1, NHLRC3, NHS, NHSL1, NHSL3, NIBAN2, NICOL1, NID2, NKTR, NMNAT2, NMRK1, NOL4L, NOP53, NOS2, NOSIP, NOTCH1, NPHP3, NPNT, NPTX2, NQO2, NR0B2, NR1H3, NR1H4, NR2F6, NRARP, NSMCE1, NSMF, NT5DC3, NT5E, NTRK2, NTSR1, NUAK2, NUBP2, NUCB1, NUCB2, NUDT13, NUDT16L1, NUMA1, NUP62CL, NXF3, NXPE4, OAF, OASL, OBSCN, ODF2L, OGDHL, OGFOD3, OGT, OLFM3, OMD, OMG, ONECUT2, OPN3, OR2W3, OSBPL3, OSBPL8, OSMR, OSR1, OSTC, OTOP2, OTUD7A, P2RY1, P3H3, P4HA1, PACSIN2, PADI2, PAK4, PAM, PAPSS2, PAQR5, PARP14, PARP8, PARS2, PAX5, PAX9, PAXBP1, PBLD, PBX1, PCBP2, PCDH18, PCDHGC3, PCIF1, PCK2, PCMTD1, PCNX2, PCNX3, PCSK1N, PCSK9, PDE10A, PDE3A, PDE6A, PDE8A, PDGFRA, PDK2, PDLIM1, PDLIM2, PDP1, PDXP, PDZD2, PDZK1IP1, PEPD, PER1, PER2, PER3, PEX11A, PEX26, PFKL, PGAP1, PGAP3, PGAP6, PGGHG, PGLS, PGM1, PGM3, PHGR1, PHLDA1, PHLDB2, PHLPP2, PIAS4, PIGO, PIGZ, PIK3C2B, PIK3C2G, PIK3R2, PILRB, PITPNM2, PITX1, PITX2, PIWIL1, PKIB, PKIG, PLA2G3, PLAAT2, PLAAT3, PLAGL2, PLCD1, PLCD3, PLEKHG6, PLEKHH2, PLEKHJ1, PLLP, PLOD2, PLP2, PLPP1, PLS3, PLSCR2, PLXDC1, PLXNA3, PM20D2, PMP22, PNISR, PNPLA6, PODXL, POFUT1, POLD1, POLDIP3, POLI, POLR3H, POLRMT, PON3, POPDC3, POR, POSTN, POU5F1, PPARGC1A, PPARGC1B, PPDPF, PPFIA3, PPIF, PPIL3, PPP1CA, PPP1R12B, PPP1R14C, PPP1R16A, PPP2R1A, PPP2R3A, PPP2R5D, PPTC7, PRAC1, PRADC1, PRCC, PRDM1, PRDM5, PRDM8, PRDX2, PRKAA2, PRKAB2, PRKACA, PRKAR1B, PRKCD, PRKD2, PRKG2, PRMT2IP, PRNP, PROB1, PRODH, PROM2, PROSER2, PRPF39, PRR13, PRR15, PRR5L, PRRC2A, PRRX1, PRSS22, PRSS35, PRSS48, PRSS8, PRXL2A, PRXL2B, PRXL2C, PSAT1, PSCA, PSKH1, PSMB10, PSMD11, PSMD2, PSMD3, PSORS1C1, PTAFR, PTBP2, PTGES2, PTGR1, PTK6, PTPA, PTPDC1, PTPN13, PTPRF, PTPRT, PUF60, PWWP2B, PXMP2, PYCARD, PYGO1, PYGO2, PYY, RAB11B, RAB19, RAB1B, RAB27B, RAB3B, RAB40C, RAB4B, RAB6B, RABEP2, RABL6, RAD23A, RAD51B, RAET1E, RALY, RAP1B, RAPGEF3, RAPGEF4, RAPGEFL1, RARA, RASA2, RASD2, RASGRF2, RASL11A, RAVER1, RBM10, RBM42, RBM6, RBPMS, RDH11, RDH5, REG1A, REG4, RELB, REPIN1, RERE, RETREG2, RETSAT, REXO1, RFXANK, RGL3, RGS2, RGS3, RGS5, RGS6, RHBDD2, RHOBTB1, RHOU, RILP, RIMS4, RIN3, RNF10, RNF157, RNF183, RNF187, RNF19A, RNF223, RNF26, RNF44, RNF5, RNLS, RNPEPL1, RNPS1, ROBO1, ROMO1, RORA, RPA1, RPA4, RPGRIP1, RPIA, RPL18, RPL28, RPL39, RPL8, RPLP1, RPLP2, RPP25, RPS16, RPS19, RPS21, RPS28, RPS6KA1, RPS6KA6, RPS9, RSRP1, RTN2, RXRA, RYR2, S100A11, S100P, SAA1, SAA2, SAMD1, SAMD14, SAMD5, SAMD9L, SAMM50, SART1, SATB2, SBSPON, SC5D, SCAF1, SCAMP2, SCAMP5, SCAND1, SCAP, SCD, SCEL, SCGN, SCNN1B, SCNN1G, SCO1, SCRIB, SCUBE2, SDHAF1, SDHB, SDK2, SDR16C5, SDR42E1, SDSL, SEC11C, SEC14L2, SEC14L5, SEC16B, SEC24D, SECTM1, SELENBP1, SELENOP, SEMA3E, SEMA5A, SEMA6A, SEMA6D, SEMG1, SEMG2, SENP7, SEPHS2, SERINC2, SERINC5, SERPINA9, SERPINB5, SERPINE2, SESN2, SESTD1, SETD7, SF3A1, SF3A2, SFXN1, SFXN3, SFXN5, SGIP1, SGK1, SGK2, SGMS1, SGMS2, SGTA, SH2B1, SH2D7, SH3BP1, SH3TC2, SHD, SHISA2, SHKBP1, SHOC1, SHROOM2, SI, SIGIRR, SIM2, SIPA1L3, SIRAL2, SIRT6, SIVA1, SLC10A2, SLC10A7, SLC12A4, SLC13A2, SLC14A2, SLC16A1, SLC16A4, SLC17A5, SLC17A8, SLC17A9, SLC19A1, SLC19A3, SLC20A1, SLC20A2, SLC22A15, SLC22A5, SLC23A1, SLC23A3, SLC25A10, SLC25A11, SLC25A20, SLC25A23, SLC25A27, SLC25A29, SLC25A33, SLC25A34, SLC25A39, SLC25A42, SLC25A5, SLC25A6, SLC26A2, SLC26A3, SLC27A4, SLC28A2, SLC28A3, SLC2A5, SLC30A10, SLC30A7, SLC35A1, SLC35A4, SLC35G1, SLC36A1, SLC37A2, SLC38A4, SLC39A3, SLC39A5, SLC3A1, SLC40A1, SLC43A2, SLC44A2, SLC49A4, SLC4A10, SLC4A11, SLC4A4, SLC51A, SLC51B, SLC52A3, SLC5A11, SLC5A9, SLC66A2, SLC66A3, SLC6A20, SLC6A4, SLC6A9, SLC7A11, SLC7A9, SLC9A1, SLC9A2, SLC9A3, SLC9C1, SLC9D1, SLCO1B3, SLCO1B3-SLCO1B7, SLFN13, SLFN5, SLITRK6, SLPI, SMDT1, SMIM5, SMLR1, SMOX, SMPD1, SMPDL3B, SMURF2, SNX15, SNX30, SNX33, SOD3, SORBS3, SOWAHA, SOWAHB, SOX6, SP140L, SP2, SPATA2, SPATA2L, SPATA6L, SPEF2, SPHK2, SPICE1, SPINK4, SPIRE1, SPIRE2, SPMIP2, SPMIP4, SPNS2, SPOUT1, SPR, SPRED1, SPTBN2, SQLE, SQOR, SRD5A3, SREBF1, SREBF2, SREK1, SRI, SRL, SSH1, SSNA1, SSTR2, SSTR5, ST14, ST3GAL4, STAP2, STARD4, STARD9, STC1, STEAP3, STIM1, STIM2, STK11, STK3, STRIP2, STRN4, STUB1, STUM, STX1A, STX2, STXBP6, STYXL2, SUCLG1, SUGCT, SULT1A1, SULT1A2, SULT1C2, SULT1C3, SUOX, SUSD1, SUSD2, SUSD6, SVOPL, SYCE1L, SYCP2, SYMPK, SYN3, SYNPO, SYT12, SYT2, SYTL5, TAC3, TACO1, TACSTD2, TADA3, TANK, TAPBP, TAS2R43, TAT, TATDN2, TAX1BP3, TBC1D10B, TBC1D2, TBC1D8, TBC1D9, TBCC, TBL3, TBXAS1, TC2N, TCEA3, TCF3, TCIM, TCL1A, TCN1, TEF, TERF2, TESC, TET3, TEX11, TEX264, TFAP2A, TFCP2L1, TFEB, TFF1, TFF2, TFPI, TGFBI, TGFBR3, THAP3, THAP4, THOC6, THOP1, THRA, TIA1, TIGD5, TIMM13, TIMP1, TJP3, TKFC, TLCD2, TLCD4, TLE2, TLE3, TLE5, TLL2, TLR4, TLX1, TM4SF1, TM4SF20, TM4SF4, TMC3, TMCC3, TMEM129, TMEM165, TMEM171, TMEM176A, TMEM179B, TMEM201, TMEM219, TMEM229B, TMEM238, TMEM250, TMEM263, TMEM37, TMEM38B, TMEM39A, TMEM45A, TMEM54, TMEM63C, TMEM67, TMEM72, TMEM82, TMEM8B, TMEM92, TMEM94, TMIGD1, TMPRSS3, TMT1A, TMT1B, TMTC1, TNFRSF10B, TNFRSF11B, TNFRSF12A, TNFSF15, TNFSF9, TNK1, TNNC2, TNPO2, TNS3, TOM1L2, TOMM22, TOMM40, TOP6BL, TP53, TP53INP2, TPBG, TPD52L1, TPH1, TPK1, TPM4, TPRN, TRABD2A, TRAF7, TRERF1, TRIB2, TRIB3, TRIM16, TRIM28, TRIM29, TRIM58, TRIM6, TRIM7, TRIM9, TRNP1, TRPC4, TRPM4, TRPM6, TSC22D4, TSHZ1, TSKU, TSLP, TSPAN14, TSPAN5, TSPAN7, TSPYL6, TST, TTBK1, TTC14, TTC22, TTC38, TTC9, TTLL12, TTN, TUBAL3, TUBB2A, TUBB4B, TUFM, TUSC3, TVP23C, TWSG1, TXN2, TXNDC5, TXNRD2, TYW5, U2AF2, UACA, UBA6, UBAC1, UBALD2, UCK2, UCP2, UGDH, UGGT2, UGT1A10, UGT1A4, UGT1A6, UGT1A7, UGT1A8, UGT1A9, UGT2A3, UGT2B15, UGT2B17, UNC5B, UNC5CL, UPF1, UQCC3, UQCR11, UQCRC1, UQCRFS1, UQCRQ, URAD, USB1, USF2, USH2A, USP2, USP22, UST, UTRN, VAC14, VAMP2, VAPB, VAV2, VCAN, VDR, VEGFA, VIPR1, VLDLR, VNN1, VPREB3, VPS16, VPS35L, VPS37B, VPS51, VSIG1, VSIR, VSTM5, VWA2, VWA5A, WDR19, WDR27, WDTC1, WIPF2, WIPF3, WIZ, WNK2, WNT11, WSB1, WSCD1, WWC2, WWP2, XAB2, XAF1, XKR9, YBX2, ZBTB10, ZBTB7A, ZBTB7B, ZBTB7C, ZC3H3, ZC3H4, ZCCHC14, ZDHHC17, ZER1, ZFAND2A, ZFHX3, ZFHX4, ZG16, ZG16B, ZIC2, ZIC5, ZMAT1, ZMIZ1, ZMYM5, ZMYND15, ZNF213, ZNF217, ZNF219, ZNF292, ZNF296, ZNF358, ZNF423, ZNF432, ZNF518B, ZNF574, ZNF575, ZNF592, ZNF629, ZNF687, ZNF699, ZNF703, ZNF747, ZNF768, ZNF787, ZNF83, ZNF841, ZNF860, ZNRF1, ZSWIM3
Column: pone.0192499.s011.xlsx-Sheet1-Gene
Caption: remarkably differs from the DNA methylation differences between these two colon polyps (see above) (**S2 File**)  Gene expression changes in SSP.This table reports the genes with expression changes in SSP (fold change >2, p-value <0.01).(XLSX)  Click here for additional data file

Paper: PMC5873940 (part 1 of 2)
